Paper: PMC11430005
Source: Rummagene, which extracts columns of genes from supplementary tables. Genes are given as human symbols even where the study used another organism, and not in the table's order.

Column: cimb-46-00597.nxml-Table_1-Gene
Genes (9): COL7A1, ERCC6, ABCC6, EPG5, TYRP1, EDAR, PLEC, LAMB3, GORAB
